Gene lists read by software from the paper's tables and supplementary files (Rummagene). Names were converted to human gene symbols, whatever the organism studied; row order is not kept.

Genes (5): MEFV NLRC4 CD55 SLC37A4 MVK
Column: ir-2025-00082.nxml-Table_8-Genes

Paper: PMC12590083
